Source: Rummagene, which extracts columns of genes from supplementary tables. Genes are given as human symbols even where the study used another organism, and not in the table's order.

Genes (123): KDM5D, CXCR5, HLA-C, ERBB3, CMKLR2, RARG, RXRB, KDM6B, CXCL2, CCL5, SMYD3, CXCR4, EZH1, CCR1, EZH2, PPARD, NT5E, CD151, CX3CL1, THY1, CD44, ANPEP, EHMT1, ERBB2, CXCL5, CX3CR1, CXCR6, CXCL1, KDM4A, CCR7, KDM4C, ERBIN, RARA, TFRC, PRDM2, RORC, KMT2C, ALCAM, CCL27, CCL2, SETD1B, SMYD1, CCL21, SETD1A, NR1D1, NSD3, PPARA, PRDM9, CXCL13, VDR, PDGFRA, EGFR, ITGA5, NGFR, RORA, EHMT2, RARRES2, KDM5C, VCAM1, RXRA, CCL13, CCR3, CCL18, ASH2L, HLA-A, CD14, SUV39H2, AR, PPARG, CXCR1, CD79A, KDM6A, RARB, ESR2, CXCL12, CD58, XCR1, CCR4, CCL17, KMT2B, CCR9, ITGB3, CD19, CCL3, CXCL9, KDM4B, GPR146, NR1D2, KMT2D, ITGAM, ESR1, CXCR3, ENG, PTPRCAP, CCR10, SETD7, CXCL10, ITGB1, CCL19, ICAM1, SUV39H1, PGR, HLA-B, KDM5A, KMT2A, THRA, KDM3A, CD34, KDM5B, KDM2B, ERBB4, CD74, PLAAT4, CXCL11, MCAM, KDM1A, CXCL6, RARRES1, SETDB1, CXCR2, NR3C1, PDGFRB, NR4A2
Column: srep39873-s2.xls-Supp_Table_1-Supplementary_Table_1_Candidate_Gene_Set
Caption: Supplementary Tables

Genes (642): COL18A1, EXOG, PLAAT4, PCSK4, SLC5A3, PTGS2, PROZ, FZD1, ETS2, IL15, ST6GALNAC5, NCK2, KHDRBS3, SERPINF2, SERPINE1, H1-2, KLHL25, SRSF9, ADAMDEC1, TUBA4A, ANXA6, TAGLN, HLA-DPB1, AZIN1, PSMC2, DDX10, ADAMTS8, CAV2, COX4I1, KCTD12, CCSER2, EIF3D, MYH10, RGS2, SYNE3, SPARC, SNTB1, ADAM21, SMNDC1, FNTA, NINJ2, ADIRF, RPL4, RPL35, ANXA9, DDX39B, KLK13, ADAMTS1, HLA-DRB1, HLA-G, IDH2, SERPIND1, CST8, CAPN12, CAPN3, CAPN7, PCSK1, S100A2, PRPF8, FST, MMP28, HLA-C, NNMT, PSMA7, PSMD12, SERPINC1, ANXA5, SUSD5, STC1, NR2F1, LAMA4, ADAMTS14, KLK1, ALOX5AP, PSMD6, GSTM4, TRAPPC12, JAG2, MALL, RNF113A, PSMB8, MEP1A, PSMC4, PON2, LRP1B, FHL1, ENTPD3, IGFBP1, ADAMTS13, RPL10A, ASMTL, RHOA, HCFC1R1, USP4, SERPINA3, COL4A6, ADAM8, F7, CST7, HLA-F, TBC1D4, ZMAT5, PELI1, MCAM, ACR, CAPN2, MAPRE2, ADAMTS9, MAP2K3, MED14, FURIN, TIMP3, PRSS8, MMP24, PTPRU, CCL20, CASP14, CASP1, ADAM9, PTPRN2, FKBP11, PSMC1, GABRE, PSMB7, CHST15, CDK17, MAGEH1, SIX2, SLCO4A1, TNKS, RPL30, PSME4, PSMD4, MME, HSP90AB1, BAZ1B, AOX1, ARF1, SERPINB2, RPS25, HP, GZMB, ISG20, ELOB, MOCS1, DAD1, H2BC12L, CNOT2, PSMB6, VWA5A, PARK7, TMED2, SOX4, DDR1, COPS4, IL1A, PITX1, OLFML2A, CAST, PSMA3, ZNF76, NR3C2, ENPP4, ATP2B4, SLC25A14, MMP1, FETUB, APOBEC3G, B4GALT6, QPCT, RPL34, HTRA1, RPL19, MAN1A1, RPL6, TRIM34, KYNU, PRTN3, LAPTM5, CPB2, ATP11A, PSMB4, IL13RA2, PCBP3, GBP2, STYXL1, ADAMTS16, GZMM, KLK6, AKR1C1, ANGPTL4, SPAST, NUP160, ATP6V0E1, BMP4, GJA1, SYNJ2BP, CAPN13, TXNIP, VEGFA, RPS7, PPP2R1B, RPL9, CELA3B, PSMD3, GALC, REN, ARF3, ADAM11, CAV1, TSPYL2, PHGDH, ZFP36L2, SRP14, LAMB1, MMP9, IDS, CTSC, SAT1, PLAU, RHBDL2, SPINK2, MFAP2, ADAMTS7, ZNF185, KRT7, ZNF140, IL1B, SERPINF1, DCLK1, SYBU, DPP8, PRSS22, CTDSPL, FGF5, RUNX1, MAGED4, STARD7, EMP1, PBX1, TCF3, SH3GL1, MAP2K2, C1D, PRSS21, SPINT2, STOM, ADAM17, MAGEC1, CTSW, SPOCK1, CTRL, CAPNS1, SYNPO, PSMD2, ITGB4, RPS13, ATF1, RAPGEF1, RAP1GAP2, RPL27, TLR4, CBX3, RGCC, PSMA1, PDGFA, UBA1, TMPRSS4, GAREM1, IL11, DNPH1, RPS6, VCAM1, LPXN, IL32, COPZ2, RPL21, CST1, RPS5, PLOD2, H2BC21, TPSG1, PSMD10, HFE, JTB, SLC25A3, SPINT1, C4BPB, PSMC5, REEP5, CRNKL1, RPS11, CSF3, SLPI, BRF2, CELA3A, MMP3, CADM1, GYPC, MASP1, ADAMTS15, BCL3, ST6GAL1, PSMD1, RPS27A, CEBPD, SPANXB1, FAU, GDI2, CASK, TNFSF10, ABCC3, PSMB5, KRTAP4-5, STS, RNPS1, H4C1, TNFRSF10D, SERPINA5, EIF3M, TMPRSS3, HLA-DRA, FCHO1, DAAM1, SOCS2, CALHM2, SNX3, CAPN6, MMP11, UBE2D3, CASP4, MORC4, NCF2, LTBP1, IGFBP7, CFLAR, PSMD11, DUSP1, SNRNP200, PSMD13, LRRC61, PTK7, HRG, LEF1, KLK7, PCSK6, HSPB1, FTH1, PFKL, SERPINA4, PELI2, SERPINE2, PGC, LBH, HNRNPC, ADAMTS18, CYP1B1, COPS3, ASB1, CPA5, CXCR4, ANXA3, SAA2, PSMA4, SPG7, EDIL3, PRSS23, SERPINB10, SERPINA2, KLK9, PSMB2, NONO, SPINK4, CANX, PSMA6, CLU, TRRAP, ERH, LAP3, POMZP3, ST14, ITIH1, MMP8, FKBP5, MOCOS, AK5, PCSK1N, TNC, ZNF146, ARAP2, TSPAN1, HNRNPK, MMP2, MMP25, HNRNPA1, TGFBI, FPR1, KLK14, ARNT2, SULT1C2, MMP17, USP6, COL13A1, PRSS16, MEP1B, FBLN1, ROR1, KLRC1, LY6E, PSME1, PRSS55, HLA-DRB3, CST5, H2AC18, GSN, ASRGL1, PI3, MBNL2, MMP16, GPRC5C, CPA3, PHC1, EPHX1, SERPINI1, S100A4, SERPINA1, RPS10, CDK16, CTRC, ADAMTS19, TRAF2, TRB, KLK2, SPOCK2, BIN1, C6, KLRC2, KAT7, GZMK, GAL3ST4, FSCN1, SLC4A7, TNFAIP2, TUSC3, ADAM19, OTUB1, GUK1, EPPIN, RPL18, RPL28, USP1, ROBO1, CELF2, NEDD9, KLK12, CTSS, SPDEF, CST11, CTRB1, NDUFB2, ID1, PSMB1, CDT1, KARS1, ZMPSTE24, ELAVL4, PARD6B, PSMD8, FN1, WRAP73, H2BC5, ELANE, CEMIP, METAP2, MITF, KLK10, CELA1, ADAMTS2, HPN, CLDN4, POGLUT1, DAB2, HLA-DPA1, CPB1, H2BC9, EDN1, ALDH3A1, KLK11, GAL, SEC11A, LAMP3, ALDH1A3, MMP26, F10, COPS7B, APPL2, H2AC6, LIF, CSF2RA, PUDP, SERPINB3, SRGN, THBS3, PSMF1, CNPY2, HBEGF, CASP3, PSMA2, CCN2, KCNK1, USP22, OAZ1, ADAMTS12, SULT1B1, HOXC4, KRTAP4-7, CX3CL1, F2, CMA1, CRADD, CTSL, DLC1, ADAM12, GPR153, ARB2A, NAPSA, MANSC1, FYN, WT1, ADAMTS6, TMPRSS7, NAP1L3, SCNN1A, COL5A1, F12, SUMO3, EIF3F, KLK15, ANAPC5, TIMP1, EREG, ANXA1, CTSD, TMEM156, TIMP2, AKR1C2, SPINK5, APP, CASP2, MMP15, CST4, ST3GAL1, HTRA3, CAPN5, NPM1, PLAT, RPL11, FAM20B, PRSS3, H1-3, PRSS50, MEF2C, FOXA2, IL27RA, KIFAP3, ARHGEF10, MATN2, MMP27, ADCY9, CST3, ADAM29, PPL, COL1A1, PRSS2, EDNRA, CSF1, ADGRL2, CST6, HPX, HINT1, RPL17, MRPS18B, HSPA12A, PSMB3, RPL37, TMPRSS5, GMFG, GBP1, CXCL1, CD99, ILF2, PCDH7, PSMC3, SERPING1, SPANXC, TUBGCP3, RPS24, POLR3G, RPL14, PSMC6, SDC2, CEP43, SELENOP, DTNA, PRSS1, AGR2, JAG1, GJB3, ARHGDIB, S100A3, MASP2, IL18, SPANXA1, ARHGEF5, PFN2, CTSZ, ST3GAL6, PSMD7, NGF, FSTL1, NEDD4L, CELA2B, COL6A1, TRIM24, SCAMP4, ARPC1A, CSTB, NARS1, S100A10, PSG7, GSTP1, NMU, CPVL, CTSB, MBTPS2, SMAD1, CRIP2, SOS1, LY6H, LSS, EEF2, EFEMP1
Column: srep39873-s2.xls-Supp_Table_2-Supplementary_Table_2_Genes_associated_with_metastatsis_to_bone_lung_or_brain
Caption: Supplementary Tables

Genes (174): EIF3D, FN1, ROR1, PRPF8, SMAD1, PSMA6, RPL34, MANSC1, PSMD13, ADGRL2, HLA-DRA, TRIM24, SLC4A7, MMP3, TNFAIP2, PSMF1, COL1A1, PSMB4, NAP1L3, GJA1, LY6E, RPL17, PON2, CBX3, RPL10A, LAP3, GDI2, ARHGEF10, ZFP36L2, SLC25A3, DTNA, BIN1, PLAT, H2AC6, CSF1, PLOD2, HLA-F, KYNU, PSMC3, FKBP11, PFKL, IGFBP1, RPS6, FYN, SIX2, DAD1, ADAM17, PSMD2, PRSS23, SLC25A14, HLA-G, HLA-DPA1, USP1, CST3, COL18A1, ASB1, HPX, PSMB6, IL1B, CEBPD, ADAMTS2, PTGS2, KHDRBS3, CDT1, IGFBP7, SPARC, POLR3G, PSMA4, ADAMTS6, STYXL1, IDS, NNMT, TIMP2, PI3, CYP1B1, SERPINE1, PSMD6, STOM, PTPRN2, VEGFA, TBC1D4, CASP1, PSME1, NDUFB2, ISG20, ANGPTL4, RHOA, CEP43, RGS2, EIF3M, ATP2B4, GSTP1, COPS4, ARPC1A, NEDD4L, STC1, SERPING1, TNFSF10, PARK7, MOCOS, TXNIP, FPR1, PSMA2, LAMA4, NPM1, PLAAT4, HNRNPC, HSP90AB1, AZIN1, RPL14, H2BC21, HSPA12A, EEF2, MOCS1, ANXA6, SRSF9, ETS2, GABRE, NARS1, COPZ2, RPL4, CASP2, CX3CL1, PSMC6, BCL3, CASP4, ANXA5, PSMD1, GBP2, PSMB8, APPL2, SDC2, RPL18, ZMPSTE24, ILF2, PSMD10, TMED2, RPS25, MORC4, TNFRSF10D, CTSS, MYH10, ERH, APP, RPS7, PELI1, EFEMP1, RPL27, MAP2K3, HSPB1, SAT1, CRNKL1, HINT1, COL6A1, FHL1, RNPS1, PSMA1, CAPN3, APOBEC3G, RPL6, GAL3ST4, ADAMTS9, TIMP1, CRADD, PSMB5, IL15, COPS3, CFLAR, ARHGDIB, HBEGF, PSMC5, H2BC5, GBP1, SERPINA3
Column: srep39873-s2.xls-Supp_Table_3-Unnamed_1
Caption: Supplementary Tables

Genes (176): HLA-DRA, MYH10, GJA1, ZMPSTE24, CST3, HLA-C, EFEMP1, NPM1, PTPRN2, HBEGF, RPS25, ADGRL2, RPL17, GDI2, KYNU, HSPA12A, RPL10A, PSMA1, CBX3, STOM, TBC1D4, KHDRBS3, PSMB8, ANXA6, CSF1, ADAMTS2, MMP3, PARK7, NAP1L3, MOCOS, TMED2, PSMA6, ZFP36L2, SLC25A3, PSMA4, RPS7, FN1, PSMD1, SERPINE1, DAD1, GSTP1, APP, HPX, PSMB5, COPZ2, SLC25A14, MANSC1, POLR3G, PRPF8, AZIN1, ADAM17, IGFBP1, PRSS23, ATP2B4, VCAM1, PSMD2, ADAMTS9, ROR1, SIX2, HLA-DPA1, ILF2, COL18A1, PTGS2, SMAD1, TNFSF10, PSMC3, CAPN3, PSMD13, USP1, COL1A1, TIMP2, ARHGEF10, RPL6, STC1, PSME1, RHOA, TRIM24, CYP1B1, SERPING1, PSMC5, FPR1, EIF3M, APPL2, NDUFB2, ANGPTL4, FHL1, PSMA2, PON2, IGFBP7, PSMC6, RPL34, CRADD, LY6E, RPS6, HNRNPC, SERPINA3, IL1B, TIMP1, PSMD10, PSMD6, H2BC5, MORC4, MOCS1, RGS2, HINT1, TXNIP, HSP90AB1, GBP2, PI3, RPL27, RPL14, SDC2, ERH, FYN, STYXL1, ASB1, CASP4, RNPS1, PELI1, CX3CL1, CRNKL1, GBP1, PLOD2, MAP2K3, IDS, PLAT, PSMB6, ETS2, RPL18, NNMT, HSPB1, TNFAIP2, ISG20, RPL4, IL15, CEP43, CASP1, ARHGDIB, APOBEC3G, COPS4, H2AC6, VEGFA, DTNA, EIF3D, LAP3, ANXA5, LAMA4, HLA-F, BIN1, PSMB4, TNFRSF10D, CFLAR, CEBPD, HLA-G, PSMF1, EEF2, SPARC, SLC4A7, H2BC21, COL6A1, ARPC1A, FKBP11, PLAAT4, NARS1, BCL3, CASP2, NEDD4L, CTSS, PFKL, GABRE, GAL3ST4, CDT1, SAT1, ADAMTS6, COPS3, SRSF9
Column: srep39873-s2.xls-Supp_Table_3-Unnamed_8
Caption: Supplementary Tables

Genes (34): TNFSF10, ADAM17, FKBP11, CTSS, CYP1B1, PI3, SLC4A7, MANSC1, GBP2, TXNIP, ZFP36L2, HLA-F, KYNU, PLAAT4, GBP1, LY6E, CRNKL1, KHDRBS3, APOBEC3G, CASP4, PSME1, HLA-DPA1, ARHGEF10, ISG20, LAP3, SERPING1, CASP1, FYN, PSMB8, HLA-DRA, FPR1, HLA-G, IL15, ASB1
Column: srep39873-s2.xls-Supp_Table_4-Unnamed_1
Caption: Supplementary Tables

Genes (19): FYN, ARHGEF10, PSME1, CASP4, SERPING1, CASP1, CTSS, CYP1B1, LAP3, APOBEC3G, HLA-DRA, GBP2, HLA-G, ISG20, PSMB8, GBP1, HLA-DPA1, TNFSF10, HLA-F
Column: srep39873-s2.xls-Supp_Table_6-Unnamed_1
Caption: Supplementary Tables

Paper: PMC5209724
